Gene lists read by software from the paper's tables and supplementary files (Rummagene). Names were converted to human gene symbols, whatever the organism studied; row order is not kept.

Genes (12): LILRB1, LILRA5, LILRA2, LILRA1, LILRA3, LILRA4, LILRB4, STAT6, LILRA6, LILRB3, LILRB2, LILRB5
Column: 13073_2016_358_MOESM1_ESM.docx-11-Gene

Paper: PMC5041586
